Gene lists read by software from the paper's tables and supplementary files (Rummagene). Names were converted to human gene symbols, whatever the organism studied; row order is not kept.

Genes (12): ACACA ATP1A1 DUSP1 FASN GPX1 HSF1 HSP90AB1 IL6 LPL TLR2 TLR4 TNF
Column: biotech-13-00049.nxml-Table_2-Gene

Paper: PMC11586948
